Source: Rummagene, which extracts columns of genes from supplementary tables. Genes are given as human symbols even where the study used another organism, and not in the table's order.

Genes (23): CCL2 CCR7 CCR8 CD163 CD19 CD2 CD3D CD3E CD4 CD68 CD79A CD86 CD8A CD8B CTLA4 FOXP3 GZMB IL10 IRF5 LAG3 MS4A4A STAT5B VSIG4
Column: IID3-13-e70224.nxml-Table_2-Gene_markers

Paper: PMC12287792
